Paper: PMC10929750
Source: Rummagene, which extracts columns of genes from supplementary tables. Genes are given as human symbols even where the study used another organism, and not in the table's order.

Column: iovs-65-3-12_s003.xlsx-Table_S10-Unnamed_1
Genes (159): ARHGAP1 E2F1 ARFGAP2 AMBRA1 EPCIP CKAP5 SNTA1 AGFG1 TARBP2 NKX1-1 F2 ITGB3 TTC28 ADGRE2 LTBP2 SPHKAP MTTP SP1 RBPMS EFCAB13 FRMD4A RERE ANKRD33 CSMD3 SACK1B MYH15 LMX1B EHBP1L1 SCYL1 EFHC1 ITGB1 GTF2E2 USP40 ZNF333 CDK14 ADGRE3 C4orf54 TMEM14A AREL1 FER1L6 TRPV4 TRAPPC3 ST18 ADAMTSL3 MYG1 NPEPPS KANK2 SGCZ ACVR1B RNF125 TRMT10A ATG13 TM4SF20 CREBZF CPNE8 CSTPP1 ZNF341 ATF7-NPFF GLTP IQSEC1 HSCB SP7 SYNJ1 EYS BICC1 PLEKHB1 CHEK2 CFAP298-TCP10L TMEM126A ASB1 FSCB RREB1 AAAS CCDC83 PHF2 CCDC7 RB1CC1 RAB6A ADSS2 CREB5 XRN2 CLP1 RBMS3 ESPL1 PDE9A CTNND1 SLC6A3 ABCA1 FAM120AOS YPEL4 ATP8A2 PICALM PFDN5 COA4 TBKBP1 RNF138 MRPL48 ZNF408 CDK5RAP1 OAS1 DNAJB13 NLN DGKD MEI4 SLC45A1 COL8A2 FAM89B ACVRL1 ATF7 BTBD18 NEFH C4orf17 NPFF AP1B1 FMNL2 ZNRD2 MAP7D1 TMX2 GPR158 TRAM2 SPMIP3 PAAF1 SVOP ADAMTS18 IFT54 CFAP298 CCDC89 NCOR2 SAG DLG2 PAQR8 KLHDC4 UVSSA OAS3 LTBP3 PXMP4 OLFM4 RFPL1 PAXBP1 EGLN3 SELENOH KPNB1 LRP1B GSR ZDHHC5 SPON2 FAM120A ALG10B SYTL2 CDYL2 THSD7B SGTB MED19 CATSPERE DOK5 DOCK6 EVA1C LRP4 PCSK5

Column: iovs-65-3-12_s003.xlsx-Table_S10-Unnamed_2
Genes (156): FAM120A ABCA1 SLC45A1 ZDHHC5 AP1B1 DLG2 MTTP RREB1 PAXBP1 BICC1 CLP1 MRPL48 GTF2E2 TMEM126A ATP8A2 EGLN3 ESPL1 UVSSA PAAF1 USP40 FSCB ANKRD33 PFDN5 CHEK2 DGKD ATF7 KPNB1 F2 EVA1C ASB1 CSMD3 TMEM14A SNTA1 SP1 SYTL2 LTBP2 SELENOH TRAM2 AREL1 ITGB3 NLN ATG13 CDK5RAP1 NPFF EFHC1 ADGRE2 ADSS2 AGFG1 LMX1B TBKBP1 MED19 ST18 RAB6A COA4 TRAPPC3 TRPV4 SCYL1 DOCK6 OLFM4 PICALM CATSPERE EFCAB13 ZNF341 FMNL2 PXMP4 ALG10B TMX2 ITGB1 CSTPP1 SPMIP3 IFT54 YPEL4 RB1CC1 SGTB ARHGAP1 TRMT10A ZNRD2 SPHKAP NKX1-1 SVOP RFPL1 SLC6A3 FRMD4A RBPMS EPCIP ARFGAP2 MYG1 TM4SF20 FER1L6 BTBD18 E2F1 GSR LRP1B SYNJ1 PLEKHB1 RNF125 EHBP1L1 CCDC89 EYS SACK1B CCDC7 CTNND1 HSCB AMBRA1 CPNE8 MYH15 ZNF333 CDK14 KLHDC4 ACVRL1 C4orf17 OAS3 LRP4 FAM120AOS TTC28 KANK2 ZNF408 FAM89B PDE9A PHF2 COL8A2 IQSEC1 THSD7B MEI4 SAG RERE SGCZ GLTP DOK5 ADAMTSL3 SPON2 NEFH NPEPPS RBMS3 NCOR2 DNAJB13 ACVR1B CREBZF SP7 AAAS TARBP2 LTBP3 PAQR8 CCDC83 GPR158 XRN2 CREB5 ADAMTS18 OAS1 CDYL2 PCSK5 CKAP5 ADGRE3 CFAP298 MAP7D1 RNF138

Column: iovs-65-3-12_s003.xlsx-Table_S12-Unnamed_1
Genes (625): COL5A1 PTPRG FNBP4 CELF1 DIABLO OR4A15 PSMC3 KLHL12 PITPNC1 SERPING1 ERCC1 AFAP1 PACSIN3 CA2 MED23 AMBRA1 PDZD8 GPR158 LACTBL1 POU2F3 JPH3 FEZ1 YJU2B PSMC6 SLC6A3 PHF21A SORCS3 PTPRD SUPT3H DDR2 ERGIC1 CACNA1D F2 PHLPP2 FOLH1 GNPNAT1 MDFIC C12orf76 YTHDF2 NIM1K DNAJB2 MTCH2 RFK SULT6B1 FPR1 DAND5 KCNH1 SEC23IP RSPO1 GIPC1 KLF7 CRIPTO HCAR1 STT3A PSD3 COL8A2 OR4A47 RUNX2 C16orf95 RAB42 GPR156 PPP1R13L DCAF1 SELENOH MAP4K5 CCDC9B CENPS-CORT IL20RB MYBPC3 PTPRN FAM216A LRRCC1 DEDD2 PMFBP1 OR5AK2 NKAPL OR8K1 CTTNBP2 CACNB3 KIF18A RCC1 FSTL5 HVCN1 OR4C3 CCDC154 ABCC5 ZNF165 DUSP6 LRRC4C SEMA6D PRIM2 AGBL2 MICAL3 PARS2 OR8H3 GPX6 HTR3C ZCCHC8 UBAP2L POU3F2 LSAMP RIMS2 WIPF3 STARD7 DHX40 INTS2 ZNF704 PTPMT1 FREY1 SUDS3 CLP1 ANKRD23 SYCE2 LRRC69 ADIPOR1 NAV1 ZSCAN23 OR5F1 CUTC GEMIN7 LIPK SCRN1 CTNND1 SGCZ TLCD5 SOX5 RARB FBN2 ZBTB22 GMEB1 TRIM51 HTT TAPBP SELENOP GPN3 TSPAN9 PEX14 ACP2 C3orf18 SLC25A28 PHF1 MYRF ZBTB9 OR8K5 DNASE2 MSX2 PRR20A NFIX MED18 LMAN2L UBXN2B POC1B OR2B2 SNRNP200 GLIS3 BTBD7 TP53I13 FAM178B NID1 ADARB1 NIPSNAP1 PSMA5 MAD1L1 CAB39L MAP2K7 AREL1 NR2C2 CDC14B ANKRD13A NUP210L EXOC4 KCTD6 VPS52 KLF9 KIF23 OR5W2 ZKSCAN4 MED13 ZSCAN16 PLEKHA8 WNT8A KPNA3 AMPD3 FBXO11 CA3 MGMT AMIGO1 RAB6A STYX POC1B-GALNT4 PFDN6 GIT2 BTBD18 OR8I2 OR5T3 SLC27A6 JTB OR4C12 CNBD1 ADGRL4 ANXA1 LARP1B RBKS GATAD2B RPS6KB1 NECTIN1 ARHGEF3 TEX46 ARPC3 VPS29 FPR3 ATP2A2 POU2F2 SLC39A1 ACOX2 RND1 YTHDC2 RSRC2 CTNNA3 GCNT1 FAM110B DDHD1 ACTL6A TLL1 OR5AS1 PHF13 CDH18 PGM2L1 RAPSN BRWD1 PAAF1 KALRN RAD23A FICD KDM1A ARHGAP20 STAG1 TTC6 TYSND1 PGD DNMBP C1orf21 OR5D18 SLC35G2 SAV1 E2F5 AIFM2 NDUFS3 TMEM258 MADD ANKS1B DDB2 VSTM2A EBF1 RBFOX1 ZBTB48 LTBP2 AFF3 ARHGEF12 PRR20B TTC4 DDX23 TENM3 EI24 COA4 TMEM127 MTURN RBIS GPAT2 XKR4 ZNF462 NR1H3 FERMT2 CA13 C4orf17 DOCK3 OR10AG1 BRIP1 CCDC83 ZNF695 POLR1G ATL1 ARFGAP2 CSTPP1 ERCC6L2 SLC27A3 OR5J2 CDH23 AADAC MAP7D1 STAM2 MCMBP OXER1 OLFM1 UNC79 NF2 ST3GAL6 TRAPPC3 TYW1 PATE3 HTR3D TRIM48 H3C12 KLHL3 THOC5 BICC1 HTR1D CHRM4 CLIP1 TUBD1 MYLK3 SUCNR1 DNAJC11 EYS MTA3 MARK4 GOSR2 CLVS1 CPEB3 OR4S1 TSPAN11 CYB561D1 RXRA RAD9B ELMO1 FAM180B MRPL33 ANKRD39 MYMK NCK1 CAMK1D SSBP2 BABAM2 GCDH PTRH2 TSSK1B TPM3 PGBD1 PPP2R3A DDX25 ADK PHACTR4 POLD3 MTFR1L TRIM49B SCAND3 YPEL4 TECR TAOK3 RPS18 PHF3 MARCHF11 TNS1 HOOK2 LUZP1 DHX38 CALR CNNM3 ATXN7L2 RPS27 ANXA2R OR8H1 PHGR1 TAF12 HNRNPR FAM13B C2CD3 SORBS1 FBXL5 OR8J3 ATG13 PICALM SLC18A2 TMPRSS15 CORT PPP1R1C NECAB1 PRR20E EYA2 BCL2L13 GATA2 MROH7 PSMG1 PEBP1 RPIA B3GALT4 PEX16 ZBTB35 NOX4 GLTP ABCC2 FEN1 OR8H2 OR4C46 PPME1 ZKSCAN8 OR4P4 NOP14 CDHR3 FKBP14 ABCA1 INPP5D PRKD3 ACOT12 IFT81 GCLM BID EIF2AK3 VMP1 OR4X1 TEKT2 GIT1 CLTC RAD54L2 ARG1 OR4C15 OR4A16 SPI1 MFSD1 PPTC7 STRN CRTC2 CHRM2 ADAMTSL2 COX8C PARD3B LRP1B H2BC15 KIRREL3 OR5I1 FMNL2 QPCT ENTREP2 EML6 CFAP141 DNAJB13 B3GNT4 DCBLD2 PGRMC2 TMX2 OR4S2 MUC19 PPA1 EDN2 SDK1 ERO1A THAP3 OR4C11 NUP160 CASP7 ADAMTS17 ZNF680 MMP20 ZNF620 ASIC2 NEFH ZNF621 ADAMTS18 TFAP2D ZNF574 OR4A5 OR4C13 ENPP2 DNTTIP2 GALNT4 MRPL48 SORCS2 SELENON PXK DAPK3 GRK4 VSNL1 OR4X2 PLEKHB1 CNTN4 EEF2 MARVELD3 WNT9B LIPT2 SMIM2 FOS PTPRJ LRRC8E METTL15 NELL1 ZKSCAN3 HAX1 SLC75A1 MCC DDX60 AGO3 PCDH7 HMGN1 PRSS23 LRRC43 SORT1 OR8U1 HAAO PPARG KIAA0930 RPLP1 KBTBD4 ZDHHC5 PCCB TSPAN5 TAFA2 OR5L2 SEMA6A DFFA MSANTD1 TRNAU1AP WDR46 TRIM64C ADAMTSL3 SPMIP9 SEMA4C TXNL4B RPRML TFAP2B OR4C5 FYN OR4B1 H1-5 TRPV4 GRIK5 ENTPD7 PATE1 SLC39A13 KLF1 OR5T2 ACRV1 MSR1 C8orf88 TRPM3 MAST1 ANK2 ISCU ZHX2 ARID5A PRR20D OR5T1 DNAJB1 ADH7 PKD2L2 RGL2 MYOT SYNGAP1 OR5D14 CNNM4 LRRK2 GLI2 NPFFR1 C4orf54 PCSK5 PLCB2 CYP7A1 WWOX FOXP2 ESM1 NMRK2 SHCBP1 ZSCAN12 CHST11 CLCN7 GAP43 DGKZ NTM PARL DENND4B AP1G1 TIMP4 MYBPHL FARSA INPP5F SAR1A HMGCL MAPK8IP1 KLHL21 MSL2 CENPS ANAPC7 RAB20 ZNF619 CC2D2A IGSF21 OR8J1 TMEM64 TCHP ZNF408 NDST3 ZSCAN9 DAXX RNFT1 PPP1R12A MSH6 RAB13 C1QTNF4 SART3 ZSCAN31 CREB3L4 ADPRS LRRC2 MED19 IGF1R BCAR3 HNRNPA0 PPP1R37 RTP3 VGLL3 TCTN1 CKAP5 P4HA3 LTAP1 SYPL2 GRIA1 MAPKAPK3 FADS1 MTTP DDX60L FADS2 CUTA CHEK1 MBOAT2 AHCTF1 SLC26A7

Column: iovs-65-3-12_s003.xlsx-Table_S12-Unnamed_2
Genes (635): PPME1 AFF3 OR5T2 RAD54L2 E2F5 EYS NF2 BCL2L13 RAB6A TIMP4 TAFA2 VGLL3 SAV1 ARPC3 H2BC15 CSTPP1 CKAP5 GCDH THOC5 MGMT PLCB2 GIT2 MYBPHL C3orf18 PATE3 DFFA FOXP2 LMAN2L FNBP4 SGCZ OR5L1 CHST11 RARB JPH3 LSAMP H2BC17 GEMIN7 C12orf76 NOP14 ATG13 YTHDF2 PCDH7 INPP5D GRK4 ANK2 C4orf17 FAM178B RAD9B TAOK3 KCTD6 NTM NMRK2 STARD7 SULT6B1 OR4A5 PFDN6 STAM2 FPR1 LRRC43 OR8U3 BICC1 ACRV1 ZNF704 UNC79 PLEKHB1 BTBD7 MAP2K7 ANKRD39 CRTC2 RCC1 WIPF3 OR4A15 SLC75A1 ANXA1 NIPSNAP1 CACNA1D FREY1 ZKSCAN8 NAV1 POU2F3 IL20RB SYPL2 AREL1 LUZP1 OR5T1 DDX60 PCSK5 RTP3 OR4C5 EYA2 MYMK MTA3 OR8U1 PRR20B RAB20 NEFH OR4C15 CCDC83 NIM1K DNASE2 ZNF619 OR4S2 POLR1G ZSCAN12 MTURN RNFT1 FADS1 PRIM2 OR4C13 OR4P4 SEMA4C MAP4K5 ARID5A IGSF21 MAPKAPK3 KLHL21 OR5D14 CDH18 TP53I13 CUTC ELMO1 CNTN4 SLC39A1 TYW1 SLC39A13 C8orf88 TRNAU1AP CTTNBP2 CLVS1 PGM2L1 HAX1 TSPAN11 DDX60L OR4C11 DNTTIP2 RSPO1 DCAF1 ZNF620 FEZ1 RPS18 ADARB1 OR4A16 NECAB1 CASP7 VPS52 STYX YJU2B ESM1 MYOT LIPT2 RFK PPTC7 CELF1 ADAMTS17 NFIX HAAO CTNND1 SLC35G2 SUPT3H UBXN2B COL8A2 ACOT12 ARHGAP20 DNMBP P4HA3 RBFOX1 LRRC2 POLD3 HTR3D TEX46 PEX16 TSPAN5 STRN FSTL5 ANKRD13A BABAM2 PRR20D FBXO11 GPR158 TAF12 ENTREP2 ZKSCAN4 CUTA PEBP1 PTRH2 EDN2 ABCA1 OLFM1 OR5AK2 DAPK3 SPI1 OR5AS1 PARL ARHGAP23 OR4C46 MBOAT2 SUDS3 POU3F2 RIMS2 NID1 FICD GRIA1 SORT1 ACTL6A MSR1 H4C13 TXNL4B TAPBP C16orf95 KBTBD4 PHLPP2 AHCTF1 ZSCAN23 LRRC8E H2AC16 RBIS TFAP2B GOSR2 SEMA6D GLI2 ZNF621 MAST1 AP1G1 DNAJB2 ATP2A2 ANKRD23 PATE1 TRAPPC3 EIF2AK3 FOLH1 PHACTR4 F2 H2AC17 STAG1 EML6 DEDD2 POU2F2 SLC26A7 AFAP1 JTB CA13 CCDC154 OR8H2 TSPAN9 ADIPOR1 SYNGAP1 HTR1D RPIA MED23 ERCC6L2 LRP1B MRPL48 HNRNPR RAB42 NCK1 DNAJB1 PSMG1 WDR46 FAM180B SEC23IP NDUFS3 OXER1 PEX14 VSNL1 EXOC4 OR4B1 CALR MARK4 EI24 GATA2 RPS6KB1 PTPRG SLC18A2 NPFFR1 CDHR3 ADAMTS18 OR4C3 TLCD5 C2CD3 DDR2 KALRN CC2D2A CA3 ZDHHC5 KCNH1 COX8C ZNF574 OR8I2 CENPS-CORT DDB2 DDHD1 OR8H3 SORCS3 TPM3 GPN3 BCAR3 DNAJB13 PHF21A GAP43 MDFIC BID PICALM SERPING1 DAND5 SNRNP200 GPAT2 PSMC3 KLHL12 B3GNT4 DUSP6 PPP1R13L UBAP2L PTPRD PGD GLIS3 PCCB HTR3C ADH7 RPRML COL5A1 MYRF RGL2 CORT OR5W2 NDST3 ACP2 RXRA PHGR1 CDC14B CYP7A1 FAM110B CPEB3 GPR156 SCAND3 AGBL2 TSSK1B HOOK2 FARSA CLIP1 COA4 NELL1 PHF1 DDX25 CAMK1D BRWD1 LACTBL1 OR5D18 SLC6A3 TNS1 GCNT1 SLC27A6 PSMC6 RAD23A STT3A FBN2 NECTIN1 FOS GLTP PSD3 CYB561D1 PLEKHA8 AADAC MCMBP HTT LRRC4C ZHX2 POC1B PKD2L2 SLC25A28 MROH7 LRRK2 LIPK CAB39L LARP1B KIRREL3 VSTM2A SDK1 FMNL2 INTS2 ENTPD7 CDH23 OR8K3 RAPSN TMPRSS15 IGF1R SAR1A KLF9 IFT81 PRKD3 PTPMT1 MRPL33 MED18 CHRM2 BRIP1 METTL15 OR4S1 FKBP14 PTPRN NR1H3 OR8H1 OR5J2 KDM1A WNT8A THAP3 ABCC5 ZBTB22 OR10AG1 BTBD18 MED13 LTAP1 FPR3 ZKSCAN3 MICAL3 KLHL3 TTC6 SUCNR1 HNRNPA0 FYN PXK EBF1 TRIM51 PPP1R12A TCTN1 DDX23 MSL2 SSBP2 ZCCHC8 TENM3 WNT9B TRPV4 GNPNAT1 MAP7D1 KIF18A DHX38 MCC PDZD8 OR8J3 ARG1 FADS2 CRIPTO KIAA0930 HMGN1 CNBD1 MSX2 SPMIP9 KLF7 SELENOP SMIM2 H1-5 CCDC9B ZBTB9 SEMA6A ZBTB35 ZNF670 NOX4 ACOX2 PARS2 RUNX2 ARHGEF3 TUBD1 SORBS1 RPLP1 PPARG OR5L2 INPP5F RND1 MTCH2 OR5F1 RSRC2 ZNF695 ST3GAL6 ABCC2 GPX6 PRSS23 PPA1 GIT1 CLTC AMPD3 ADK C1QTNF4 ZBTB48 GRIK5 ISCU PARD3B TMX2 TRIM64C MAD1L1 PPP1R37 PSMA5 PITPNC1 PPP2R3A MYBPC3 OR8K5 H2AC15 PTPRJ OR4C12 OR8J1 OR5I1 RBKS PRR20A OR4X1 TCHP MMP20 RAB13 SLC27A3 MUC19 OR4A47 MARVELD3 GMEB1 H3C11 MFSD1 PAAF1 B3GALT4 DOCK3 GCLM SELENON ZNF680 ATL1 PACSIN3 ATXN7L2 ZNF408 ZNF165 ARFGAP2 OR5T3 LRRCC1 ERO1A TMEM64 RPS27 POC1B-GALNT4 KLF1 ZSCAN9 TLL1 FAM13B VPS29 CNNM4 MTTP MYLK3 ADAMTSL2 NUP210L DGKZ TRIM48 OR4C16 HMGCL SHCBP1 XKR4 PHF13 CLCN7 ADPRS FBXL5 FERMT2 KIF23 ANKS1B ARHGEF12 TECR CACNB3 EEF2 PRR20E CNNM3 VMP1 TFAP2D OR4X2 CHEK1 TMEM127 DIABLO MTFR1L TEKT2 PHF3 CHRM4 TRPM3 DAXX OR5D13 ADGRL4 YTHDC2 NR2C2 DENND4B SART3 AGO3 GIPC1 C1orf21 LRRC69 ZNF462 ANAPC7 KPNA3 HVCN1 ERGIC1 TTC4 H3C12 MSH6 NUP160 ADAMTSL3 OR8K1 ZSCAN16 ANXA2R FAM216A CLP1 LTBP2 ZSCAN31 CA2 MAPK8IP1 PGRMC2 CFAP141 DNAJC11 SELENOH MSANTD1 WWOX CREB3L4 HCAR1 AMBRA1 SYCE2 TYSND1 ASIC2 SCRN1 ENPP2 SORCS2 MADD AIFM2 TMEM258 CTNNA3 AMIGO1 SOX5 GATAD2B PMFBP1 MED19 PPP1R1C YPEL4 ERCC1 PGBD1 DCBLD2 TRIM49B FEN1 NKAPL OR2B2 QPCT DHX40 GALNT4
